Gene lists read by software from the paper's tables and supplementary files (Rummagene). Names were converted to human gene symbols, whatever the organism studied; row order is not kept.

Genes (300): AHR, AHRR, AR, ARHGAP35, ARID1A, ASH1L, ATF1, ATF2, ATF4, ATF7, ATF7IP, BACH1, BAZ1B, BAZ2A, BAZ2B, BBX, BCL6, BHLHE40, BMAL2, BRD4, BRD7, BTAF1, BTF3, CAND1, CASZ1, CBX3, CBX5, CEBPD, CEBPZ, CHD1, CHD2, CHD3, CHD4, CHD9, CITED1, CIZ1, CLOCK, CNBP, CNOT3, CNOT8, COPS5, CREB1, CREB3L3, CREBBP, CREM, CTCF, CTNNB1, CUX1, DDIT3, DPF2, E2F6, E4F1, EGR1, EP300, EP400, ERCC2, ERF, EYA1, EZH1, FHL1, FHL2, FLI1, FOS, FOXJ3, FOXK2, FOXO3, FOXP1, FUBP1, GABPA, GATAD1, GLI3, GLIS2, GRHL2, GTF2A1, GTF2B, GTF2F1, GTF2F2, GTF2H1, GTF2H3, GTF3C5, GTF3C6, HCLS1, HDAC1, HDAC4, HES1, HIC1, HIF1A, HIF3A, HINFP, HIPK3, HIRA, HIVEP2, HMG20A, HMG20B, HMGB1, HMGB2, HOXA9, ID1, ID2, ID3, IGHMBP2, ILF3, IRF2, IRF3, IRF5, JDP2, JMJD1C, JUNB, JUND, KAT5, KAT6B, KAT7, KDM3B, KDM4C, KLF10, KLF12, KLF2, KLF4, KLF6, KLHL12, KLHL21, KLHL3, KLHL41, KLHL42, KMT2C, LDB1, LDB2, LHX9, LMO4, LMO7, MAF, MAX, MBD2, MEF2A, MEF2C, MEF2D, MGA, MID1, MIER3, MLXIP, MORF4L1, MORF4L2, MSC, MSL3, MTA3, MYBBP1A, MYCBP, NACC1, NCOA2, NCOA4, NCOR1, NFAT5, NFATC3, NFE2, NFE2L1, NFIA, NFIB, NFIC, NFIX, NFKB1, NFKB2, NFX1, NFXL1, NFYB, NKRF, NPAS2, NR1D2, NR1H3, NR2C2, NR3C2, NR4A1, NR4A2, NRF1, OTUD7B, PBX1, PBX3, PBX4, PDLIM5, PER1, PER3, POU1F1, POU3F1, PPARA, PPARG, PPARGC1A, PRDM1, PREB, PURA, RARA, RARG, RBL2, RBPJ, REL, RELA, RERE, REST, RFXANK, RLF, RORA, RORB, RUNX2, RXRB, RXRG, SAP30BP, SERTAD1, SETDB1, SIX1, SIX2, SMAD1, SMAD2, SMAD4, SMARCA2, SMARCA5, SMARCAD1, SMYD1, SNAI2, SOX8, SP3, SPEN, SRCAP, SRF, STAT1, STAT3, STAT5B, STAT6, SUB1, TAF1, TAF10, TAF11, TAF12, TAF13, TAF1B, TAF7, TAF9, TARDBP, TCF12, TCF15, TCF20, TCF25, TCF3, TCF4, TCF7L1, TCF7L2, TEAD3, TEAD4, TEF, TFAM, TFB2M, TFCP2, THRAP3, TMF1, TP63, TRIP11, TSC22D1, TSC22D3, TULP4, UBP1, UBTF, XBP1, YAF2, YEATS4, YY1, ZBTB14, ZBTB2, ZBTB26, ZBTB3, ZBTB33, ZBTB35, ZBTB41, ZFAND5, ZFHX2, ZFHX3, ZFHX4, ZFX, ZFY, ZHX3, ZNF106, ZNF143, ZNF146, ZNF2, ZNF207, ZNF214, ZNF22, ZNF236, ZNF277, ZNF287, ZNF335, ZNF33A, ZNF347, ZNF395, ZNF45, ZNF521, ZNF547, ZNF551, ZNF574, ZNF576, ZNF593, ZNF596, ZNF706, ZNF711
Column: 1471-2164-13-181-S14.docx-0-TF_symbol
Caption: factor sequences were identified as co-factors and chromatin-associated proteins (Detailed list in Additional file **14**)  Additional file 14Detailed list of transcription related isotigs found in the gilthead sea bream transcriptome  Click here for file

Genes (300): AHR, AHRR, AK6, AR, ARHGAP35, ARID1A, ASH1L, ATF1, ATF2, ATF4, ATF7, ATF7IP, BACH1, BAZ1B, BAZ2A, BAZ2B, BBX, BCL6, BHLHE40, BMAL1, BMAL2, BPTF, BRD4, BRD7, BTAF1, BTF3, CAND1, CASZ1, CEBPZ, CHD1, CHD2, CHD3, CHD4, CHD9, CITED1, CIZ1, CLOCK, CNBP, CNOT3, CNOT8, COPS5, CREB1, CREB3L3, CREBBP, CREM, CTCF, CTNNB1, DDIT3, DPF2, E2F6, E4F1, EGR1, EP300, EP400, ERCC2, ERF, ETS1, EVX1, EYA1, EZH1, FHL1, FHL2, FOS, FOXJ3, FOXK2, FOXO3, FOXP1, FUBP1, GABPA, GATAD1, GJA9, GLI3, GLIS2, GRHL2, GTF2A1, GTF2B, GTF2F1, GTF2F2, GTF2H1, GTF2H3, GTF3C5, GTF3C6, GZF1, HCLS1, HDAC1, HDAC4, HES1, HIC1, HIF1A, HIF3A, HINFP, HIPK3, HIRA, HIVEP2, HMG20A, HMG20B, HMGB1, HMGB2, HOXB6, HOXC13, ID1, ID2, ID3, IGHMBP2, ILF3, IRF2, IRF3, IRF5, JDP2, JMJD1C, JUNB, JUND, KAT5, KAT6B, KAT7, KDM3B, KDM4C, KLF10, KLF12, KLF2, KLF4, KLF6, KLHL12, KLHL21, KLHL3, KLHL42, KMT2C, KMT2D, LDB1, LDB2, LHX9, LMO4, LMO7, LMX1A, MAF, MAX, MBD2, MEF2A, MEF2C, MEF2D, MGA, MID1, MIER3, MLXIP, MORF4L1, MORF4L2, MSC, MSL3, MTA3, MYBBP1A, NACC1, NCOA2, NCOR1, NFAT5, NFATC3, NFIA, NFIB, NFIC, NFIX, NFKB1, NFKB2, NFX1, NFXL1, NFYB, NKRF, NPAS2, NR1D2, NR1H3, NR2C2, NR3C2, NR4A1, NR4A2, NRF1, PBX1, PBX3, PBX4, PDLIM5, PER1, PER3, POU1F1, POU3F1, PPARA, PPARG, PPARGC1A, PRDM1, PREB, PURA, RARA, RARG, RBL2, RBPJ, REL, RELA, RERE, REST, RFXANK, RLF, RNF31, RORA, RORB, RUNX2, SAP30, SERTAD1, SETD1A, SETDB1, SIX1, SIX2, SMAD1, SMAD2, SMAD4, SMARCA2, SMARCA5, SMARCAD1, SNAI2, SOX6, SOX8, SP3, SPEN, SRCAP, SRF, STAT1, STAT3, STAT5B, STAT6, SUB1, TAF1, TAF10, TAF11, TAF12, TAF13, TAF1B, TAF7, TARDBP, TCF12, TCF15, TCF20, TCF25, TCF3, TCF4, TCF7L1, TCF7L2, TEAD3, TEAD4, TEF, TFAM, TFB2M, TFCP2, TFDP1, THRAP3, TMF1, TP63, TRIP11, TSC22D1, TSC22D3, TULP4, UBP1, UBTF, VEZF1, XBP1, YAF2, YEATS4, YY1, ZBTB14, ZBTB2, ZBTB26, ZBTB3, ZBTB33, ZBTB35, ZBTB49, ZEB1, ZFAND5, ZFHX2, ZFHX3, ZFHX4, ZFP36L2, ZFX, ZFY, ZHX3, ZNF106, ZNF143, ZNF146, ZNF207, ZNF214, ZNF22, ZNF236, ZNF277, ZNF287, ZNF335, ZNF33A, ZNF347, ZNF395, ZNF45, ZNF521, ZNF547, ZNF574, ZNF576, ZNF593, ZNF596, ZNF706, ZNF711
Column: 1471-2164-13-181-S14.docx-0-Human_Gene_ID

Paper: PMC3418159
